Source: Rummagene, which extracts columns of genes from supplementary tables. Genes are given as human symbols even where the study used another organism, and not in the table's order.

Genes (15): HBA2, AURKC, HLA-G, SPATA31A1, PAGE2, SOX11, HBB, PODNL1, HKDC1, MCHR1, S100A12, PTPRD, CHIT1, HBA1, COL2A1
Column: mmc9.xlsx-Supplementary_Table_S10-DR_AR

Genes (6): GRIK3, OR10A5, RFPL4A, MYO1A, WWTR1, TMEFF2
Column: mmc9.xlsx-Supplementary_Table_S10-AR_DR

Genes (5): NTNG1, RASGRP3, ISL1, FGA, SPINK5
Column: mmc9.xlsx-Supplementary_Table_S10-AR_PR

Genes (13): S100A12, NLGN3, ACTA1, GTPBP6, POTEE, COL2A1, SERPINA3, TMPRSS9, PLEKHA6, SPATA31A1, ELF3, SERPINA5, HKDC1
Column: mmc9.xlsx-Supplementary_Table_S10-PR_AR

Genes (61): CA14, PSG9, GABRD, LRFN5, MYO10, SPINK5, COL2A1, AQP6, PODNL1, CHIT1, PTPN22, PSG5, ABCA12, RNF148, PARVG, NTNG1, ERBB4, GNA14, PTPRD, PSG4, HBA2, FKBP7, SCARB1, GAPDHS, HBA1, FLG, LRRN3, ANGPT2, CIART, GJA1, RASGRP1, ABCC11, PIANP, TPCN2, PSG1, PSG11, PCDH11X, PSG8, PRDM8, IL18, UCN2, NAMPT, KRT10, TRNT1, SH2D1B, PSG6, OSBPL1A, PSG7, PCARE, GPM6A, OR2AT4, TSPAN10, CMKLR2, HBB, NALCN, CYP1A1, PAMR1, CSTA, SBSN, CHADL, SYT1
Column: mmc9.xlsx-Supplementary_Table_S10-DR_PR

Genes (78): ADIRF, MAT1A, DNAH7, CEACAM6, RORC, TMEM139, KLF15, POU6F2, WIPF2, AMDHD1, CLMN, TMEFF2, PCTP, PER1, MYO18B, CEACAM5, NAPSA, PGA4, PEG3, TTR, SCN4A, CCL17, C4BPB, TMEM140, MAMDC2, SULT1C4, CNNM4, ZNF726, ZNF90, ORMDL3, PTN, GABARAPL1, TEK, OR10A5, FER1L6, NEB, CAMK4, VSIG2, KRT7, LDHD, CRYBG1, UNC13C, WWTR1, HECW1, RIMS1, DNAH8, TGFBI, TP53I13, ANXA11, BIN1, GIPC2, ACHE, ELAPOR1, SNED1, MUC6, FAM133A, ELF3, MAPRE3, LIPH, DCHS2, PSMD3, POF1B, PALM3, ZNF730, SPDYE17, IL13RA2, ACTA1, POTEF, MUCL3, ATG2A, CFTR, PDK4, RAB11FIP1, TPTE2, TDRD1, TUBB1, POTEE, PIGR
Column: mmc9.xlsx-Supplementary_Table_S10-PR_DR

Paper: PMC13522794
